Paper: PMC5355254
Gene lists read by software from the paper's tables and supplementary files (Rummagene). Names were converted to human gene symbols, whatever the organism studied; row order is not kept.

Column: oncotarget-08-11160-s002.docx-0-Gene
Caption: μl was used as template for quantitative real-time PCR. Primer sequences are listed in **Supplementary Table 1**
Genes (17): BIRC5 CENPE CEP55 KIF11 KIF14 KIF15 KIF18A KIF20A KIF20B KIF22 KIF23 KIF2A KIF2B KIF2C KIF4A KIF4B KIFC1

Column: oncotarget-08-11160-s002.docx-1-Gene
Caption: μl was used as template for quantitative real-time PCR. Primer sequences are listed in **Supplementary Table 1**
Genes (20): CENPE FOXM1 GAPDH KIF11 KIF14 KIF15 KIF18A KIF20A KIF20B KIF22 KIF23 KIF2A KIF2C KIF4A KIFC1 LIN37 LIN52 LIN54 LIN9 MYBL2
